Paper: PMC9494231
Gene lists read by software from the paper's tables and supplementary files (Rummagene). Names were converted to human gene symbols, whatever the organism studied; row order is not kept.

Column: mmc2.xlsx-Table_S1-Table_S1_Differentially_expressed_proteins_n_29_between_PLHIV_and_HC_in_the_discovery_and_validation_cohorts_Related_to_Figure_2B
Caption: Table S1. Differentially expressed proteins (n = 29) between PLHIV and HC in the discovery and validation cohorts, related to Figure 2BProteins are presented in alphabetical order. Log2 fold change indicates the log2 difference of protein concentrations in PLHIV compared to HC. P-values were calculated using a linear regression model with age and sex as covariates, whereas FDR indicates the adjusted p-value using Bonferroni correction for multiple testing comparisons
Genes (28): CCL13 HGF CCL4 CCL8 CST5 CD40 TNFSF12 IL18 CCL23 CXCL9 OSM CD5 CD8A CXCL11 ADA CXCL10 TNFSF14 CCL28 CCL20 CCL11 CCL3 VEGFA CCL25 CD244 CD6 CD274 TGFA TNF

Column: mmc3.xlsx-Table_S3-Table_S3_Differentially_expressed_proteins_n_67_between_low_and_high_inflammation_group_in_the_discovery_and_validation_cohort_Related_to_Figure_4E
Caption: Table S3. Differentially expressed proteins (n = 67) between low and high inflammation group in the discovery and validation cohort, related to Figure 4EProteins are presented in alphabetical order. Log2 fold change indicates the log2 difference of protein concentrations in the high inflammation group compared to the low inflammation group. P-values were calculated using a linear regression model with age and sex as covariates, whereas FDR indicates the adjusted p-value using Bonferroni correction for multiple testing comparisons
Genes (57): SULT1A1 VEGFA ADA CD274 CXCL8 LIFR CXCL9 CD5 IL6 IL12B HGF CCL25 CD6 CCL8 CD40 AXIN1 CX3CL1 CSF1 MMP10 IL10RB SIRT2 CCL11 CXCL1 TNFRSF9 CST5 CCL2 OSM IL7 TNFSF14 CDCP1 IL18 TNFRSF11B IFNG CCL28 CXCL10 TGFA CCL4 TNF CCL3 CCL23 IL10 CCL7 IL17A STAMBP TNFSF12 S100A12 CXCL11 TNFSF10 CXCL5 NTF3 CXCL6 CCL20 CCL13 CD8A LTA CCL19 CD244
